Source: Rummagene, which extracts columns of genes from supplementary tables. Genes are given as human symbols even where the study used another organism, and not in the table's order.

Genes (40): ACAD10 ALDH2 APOB ATP2B1 CAMK2B CELSR2 CNNM2 COL4A1 FADS1 FADS2 FTO G6PC2 GALNT2 GCKR GIT2 HECTD4 HERPUD1 JCAD LIPA LPA LPL MLXIPL MRAS MTNR1B MYL2 NR1H3 PHACTR1 PLPP3 PPP4R3A PSRC1 SLC22A3 SMARCA4 SMG6 SPOCK1 STK32B TCF21 TOMM40 TWIST1 WDR12 ZC3HC1
Column: 12872_2022_2562_MOESM2_ESM.xlsx-Table_S1-Unnamed_1
Caption: present study were characterized for genomic localization, function or nearby gene information (Additional file **2**)  Additional file 2. Table S1: Chromosomal, gene locations and functions of the 61 SNPs selected for the present study in Coronary Artery Disease

Paper: PMC8981708
